Paper: PMC11218120 (part 3 of 3)
Gene lists read by software from the paper's tables and supplementary files (Rummagene). Names were converted to human gene symbols, whatever the organism studied; row order is not kept.

Column: 12967_2024_5426_MOESM1_ESM.xlsx-Sheet4-Unnamed_112
Genes (33): ACKR5, ADCY6, ANKRD2, BPGM, BTG1, BTG3, CD44, CDKN1A, CFP, COL1A1, CRB3, CUL3, DEK, DLAT, DLG1, DOCK10, DPP4, EXOC2, FABP1, GPC3, GPC4, HSD11B2, IDUA, KLF6, MMD, NABP1, PLCB2, PTGES3, RAD51C, SLC37A4, SMS, SVIL, TFCP2L1

Column: 12967_2024_5426_MOESM1_ESM.xlsx-Sheet4-Unnamed_113
Genes (33): ACP2, AKT2, ALDOA, ARL4A, ARL6IP1, ATP6V1H, BMP2, CASP6, CASP8, CBR3, CCN1, CENPM, CLCN3, COQ8A, CYP4B1, DLG4, FLNA, GADD45B, HR, ITGA2, ITGB4, MAPK14, NR0B2, PAIP1, PDCD1LG2, PSMA1, RAD17, SCHIP1, SCN1B, SH2B3, TGM2, WAS, WDR1

Column: 12967_2024_5426_MOESM1_ESM.xlsx-Sheet4-Unnamed_114
Genes (33): ABCD2, ACVR1B, ARHGAP10, BANF1, BTG2, CHRNA5, CXCL8, DDAH1, DEPTOR, DGUOK, E2F2, GLCE, H2BC12, H2BC3, HMGB2, HNF1A, HOMER2, HOPX, IFI30, ITGA10, ITGAL, LAMA2, NDUFB2, NTHL1, PPM1B, PSMC6, RABIF, RAD51C, TANK, THBS1, TLE4, TNFAIP3, TRIB3

Column: 12967_2024_5426_MOESM1_ESM.xlsx-Sheet4-Unnamed_115
Genes (32): ACE, ARAF, BAIAP2, BTG3, CA12, CBX5, CCL2, CDC42BPA, CIDEA, COPB2, CTPS1, CYP26B1, DENND2B, FDX1, FGF22, FYN, G6PC1, GLIPR1, GPR83, HAGH, HOXD11, HPN, IFIT2, INHBB, KLRD1, MYC, NPTX2, PDGFRB, PLPPR4, POLL, SRC, UFM1

Column: 12967_2024_5426_MOESM1_ESM.xlsx-Sheet4-Unnamed_116
Genes (32): AMD1, ANPEP, ARHGEF12, ARHGEF6, ATP6V1C1, ATRX, CAVIN1, CCNG1, DDC, DSC2, FGL2, GAL, H1-0, HADHA, HEXA, HPCAL4, HSPE1, IDI1, IFRD1, IL18, ITGA6, KDM7A, PAPSS2, PDGFB, RARS1, RFC1, SEMA4D, SIRT1, SMAD5, TFCP2L1, TRIB1, VAMP8

Column: 12967_2024_5426_MOESM1_ESM.xlsx-Sheet4-Unnamed_117
Genes (32): AADAT, ACOX3, ACTG1, AQP3, ATP6V1C1, BGN, CASP7, CBX1, CD46, CD48, COL4A1, ETFB, F2RL1, FAM120A, HS6ST2, HTR5A, KALRN, KLF6, MARCKS, MPG, NCAM1, OPTN, OXT, P3H1, POLD2, SH2B2, SLC1A1, STC1, TGFBR3, TLR2, TUBB2A, VWA5A

Column: 12967_2024_5426_MOESM1_ESM.xlsx-Sheet4-Unnamed_118
Genes (32): ABAT, ANXA10, BAG1, CCND2, CD48, CDK1, CHMP1A, DLC1, DRC1, DSCC1, DUT, EBP, IMMT, IRF1, KCND1, MAOB, MVD, NIN, NMT1, PECAM1, PLCL1, PPM1G, PPP1R15A, PRDM4, RAP1GAP, REEP6, SAR1B, SECTM1, SYNGR2, TALDO1, TGFBR2, VEGFC

Column: 12967_2024_5426_MOESM1_ESM.xlsx-Sheet4-Unnamed_119
Genes (32): CTNS, CTSD, CXCR6, DHRS7, DKC1, FBLN1, FOS, FRK, GNAI3, HNRNPD, HSPH1, IL15RA, IL2RG, ILF3, JAK2, MACROH2A2, MMP14, MMP7, NDUFB4, NF2, NHERF4, NUP58, PCM1, PGM2, PICK1, PLOD1, POLA1, PSMC6, PTGFR, SELP, TSPAN13, TXNIP

Column: 12967_2024_5426_MOESM1_ESM.xlsx-Sheet4-Unnamed_120
Genes (32): ADAM9, ADH5, AFF1, AGO4, ANKH, APEX1, ATP2C1, C9, CD40, CLVS1, COL15A1, COL6A3, DEPDC1, DUSP6, ETS1, FDXR, GLIPR2, MTMR10, NFE2L1, NRIP2, OLR1, PIM1, PTPRE, RALBP1, SDC2, SERBP1, SGCD, SLC16A1, SLC1A2, TYRO3, UQCR10, YTHDC1

Column: 12967_2024_5426_MOESM1_ESM.xlsx-Sheet4-Unnamed_121
Genes (32): AFF1, ARHGEF9, CCNT1, CFH, CNIH2, CPB2, CRAT, CRP, CSTF2, DCK, ELL2, ETFDH, EZR, GMPPB, GP1BA, HINT1, HMOX1, ITK, KLK10, NMT1, NSDHL, PCDH1, PLOD1, PPP2CB, PRDX5, RALA, RGS11, RHOB, RHOT2, RRM2, SMPDL3A, TRAFD1

Column: 12967_2024_5426_MOESM1_ESM.xlsx-Sheet4-Unnamed_122
Genes (32): ABCC2, ADIPOR2, ALOX15B, AREG, CDKN2C, COQ5, CPEB3, CYLD, DHCR24, DMPK, GPX4, GRM8, HLA-DRB1, IRF2, LAT2, MATN3, NAGK, NCR1, NFKB1, P2RY2, PAXIP1, PLSCR1, PRDX4, RPN1, S100A13, SLC2A1, SLIT2, SSH2, TAPBP, TFAP2C, TGFB1, ZWINT

Column: 12967_2024_5426_MOESM1_ESM.xlsx-Sheet4-Unnamed_123
Genes (32): ACSL4, ATRX, BCAM, BLVRB, BTG1, CDK1, CDKN1B, CFD, EIF4E, ERO1A, ETS2, FURIN, FYN, GBP6, GSTM1, IGSF1, KRT31, LAMA4, MAP4K1, MGLL, MYC, MYH11, MYL9, NINJ1, NSDHL, PDHX, PIGQ, PSMC4, RGS16, STRBP, TG, VDR

Column: 12967_2024_5426_MOESM1_ESM.xlsx-Sheet4-Unnamed_124
Genes (32): ACSS1, ADCYAP1, AGPAT3, BRS3, CCL19, CISH, CTH, DCT, ELP1, FBLN5, FMO1, GSR, HPRT1, JAK2, KLF3, LCP2, LIG3, MFN2, MYH9, NPC1, ODC1, PTPRJ, RAB3GAP1, RARS1, RELN, SERPINB6, SGCE, SLAMF1, SLC6A8, TCF19, TK2, ZBTB10

Column: 12967_2024_5426_MOESM1_ESM.xlsx-Sheet4-Unnamed_125
Genes (32): AIFM1, ALOX15, ASNS, BAZ2A, BGN, CALU, CASP6, CDC6, CSTF3, ENO3, EPB41, FARP1, GLA, GNAI1, HLA-G, IGF1, KCNN4, LCK, LEFTY2, NUDT11, NUP50, PDLIM5, PLA2G4A, PLPP3, PSMB10, PSME3, RAD1, SLC16A3, TKTL1, TNFSF11, USP1, WWP1

Column: 12967_2024_5426_MOESM1_ESM.xlsx-Sheet4-Unnamed_126
Genes (32): ACAA2, ADD3, ANG, BCL2L1, BPHL, CFP, CKB, DDX21, FARP1, FSHB, GLRX, GPX4, GTF2H5, HIF1A, IDH3A, IDH3G, KLF4, LAMP2, LBR, MAPK14, MEP1B, MT1E, MT2A, NUPR1, PIK3CB, PRCP, PRRX1, RPL22, RPL39, SLC7A5, SYNPO, TMEM176A

Column: 12967_2024_5426_MOESM1_ESM.xlsx-Sheet4-Unnamed_127
Genes (32): AHR, AMFR, ATP7A, C1QA, CXCL11, EIF3J, ETFB, FST, GNA15, HNRNPA3, HPRT1, IDUA, IL1R1, KCNH2, LGALS1, LIFR, LRRC8C, MAP4K1, NBN, NLGN2, PDLIM3, POLR3G, RBL1, RHOF, RIPK1, SCG3, SRD5A3, SRI, TCN2, TMEM9B, TNFRSF12A, USP8

Column: 12967_2024_5426_MOESM1_ESM.xlsx-Sheet4-Unnamed_128
Genes (32): ABCE1, ACACA, BOLA2, CCNE1, CDKN2AIP, COL2A1, COX11, DHRS2, ECT2, ENTPD5, EZH1, FMOD, GFI1, GPX3, HMGCS2, INPP4B, KLRK1, METAP1, MGMT, MINDY1, MT2A, NCBP1, NMI, NUMA1, PREB, PTGS2, PTTG1, RHOG, SAT1, SDC3, TNNI3, YWHAH

Column: 12967_2024_5426_MOESM1_ESM.xlsx-Sheet4-Unnamed_129
Genes (32): ALDOA, CASP3, CD8B, CSF1, CTSB, ECHS1, ELOVL3, EPB41, FOS, GPX4, GTF3C5, HDLBP, ID2, IGFBP5, IL33, ISCU, L3MBTL4, MAOA, NXT1, PARVA, POM121, PPT1, PTGER3, PVALB, QDPR, RAD54L, RHOG, RPLP0, SDC3, TNFRSF1A, UBR7, UPP1

Column: 12967_2024_5426_MOESM1_ESM.xlsx-Sheet4-Unnamed_130
Genes (31): ABCE1, ACSM3, ATG4A, COL5A1, CRAT, EFNA5, F2, GEM, GPHN, GPR183, IGFBP4, IL12RB2, ITGB3, KRT8, LAMP2, MAFB, MCM2, MPC2, PLEK, PMPCA, POLE4, PSMB2, PTP4A3, RAPGEF6, S100A9, SH3BGRL2, TCHH, TFF2, TIPARP, TPBG, ZNF365

Column: 12967_2024_5426_MOESM1_ESM.xlsx-Sheet4-Unnamed_131
Genes (32): ADAMTS5, APOC3, ATP6V0B, BDNF, CDA, CLDN9, CYB5B, DMRT1, EIF1AX, ELF4, EPHA2, IL6, ITGB1, KIF22, LCP1, LTC4S, MFHAS1, NPFFR2, PFKFB3, PIM1, PKP1, PLAUR, PMEPA1, PRP4K, PSMD12, PYCR1, SLC29A1, SLC37A1, SNX9, SSTR4, TDRD7, TUBG1

Column: 12967_2024_5426_MOESM1_ESM.xlsx-Sheet4-Unnamed_132
Genes (31): ALYREF, AMH, ANXA2, B4GALT1, COPZ2, CSAD, CTCF, CXCL1, D2HGDH, GAD1, GPX4, HIF1A, HSPA13, HSPB8, ID1, IFNAR1, JUN, LY86, MYL4, MYLK, NGF, P2RY1, PCGF5, PLEC, PTPRE, SC5D, SLC24A3, SLC25A5, TFF3, UCK2, YWHAE

Column: 12967_2024_5426_MOESM1_ESM.xlsx-Sheet4-Unnamed_133
Genes (32): ACHE, ADSL, ARID4A, BMP2, CA2, CALCR, CANX, CFTR, CNOT9, DLST, EGFR, EIF4E3, F3, FCGR2B, FOXC1, GGH, ICOSLG, IFITM3, MAPKAPK3, MCM7, MRPL40, PDCD1, PGAM2, RNF19A, SNAI2, SSPN, STAU1, STC1, TGFB1, TLR2, USP11, VTN

Column: 12967_2024_5426_MOESM1_ESM.xlsx-Sheet4-Unnamed_134
Genes (31): ACKR3, ARHGDIA, BTG2, CHRNG, COX15, CUL1, DDIT3, ESRP2, GAL, GBP2, GNAI2, ICAM2, ICOS, ID2, JAM3, KIF20A, NPR2, RASGRP1, RNASEL, RPN1, SCN8A, SERPINA3, SFRP1, SLC16A7, SLC7A11, SQOR, SUCLA2, TIMP3, TUBB, VAMP8, YWHAQ

Column: 12967_2024_5426_MOESM1_ESM.xlsx-Sheet4-Unnamed_135
Genes (32): ACOX2, ALCAM, ATP2B1, AURKA, CASP9, CD274, CYB5A, EMP1, ETFDH, GYS2, HSPA4, IFITM1, IGF1R, IP6K1, KCNE2, KLF10, MTARC2, NTRK3, PFKP, PKIA, PLOD3, PRKCA, PRKCG, REV3L, RGS16, SDHA, SERTAD3, SLC11A2, SMC6, TOB1, UPF1, VDAC1

Column: 12967_2024_5426_MOESM1_ESM.xlsx-Sheet4-Unnamed_136
Genes (30): ADIPOR1, ALAS1, CAV1, CD38, CDH15, CTSS, DLD, DR1, EDF1, FBXO5, FDFT1, FHL2, HNF4A, HOXB1, HRG, IL6, IRAK1, KCNJ2, LTB, MARCKS, MFSD6, NAV2, NBL1, NIBAN1, PPT1, RPS9, SLC37A4, SMARCC1, XPNPEP1, ZW10

Column: 12967_2024_5426_MOESM1_ESM.xlsx-Sheet4-Unnamed_137
Genes (31): ABCC5, APLP1, ASNS, CXCR4, DNAJC1, DNM1L, ENPP1, FGF18, GSDME, HDAC5, ITIH5, KIT, KLHDC8A, LAMB3, LHPP, LY6E, MNAT1, MTIF2, NUSAP1, OSTC, PA2G4, PLSCR1, S100A1, SFN, SHC1, SLC25A4, SNRPD2, TBK1, TYR, USP12, ZBP1

Column: 12967_2024_5426_MOESM1_ESM.xlsx-Sheet4-Unnamed_138
Genes (30): ANXA1, APBB2, ATP6AP1, BANK1, CD302, CEBPB, CNTFR, CPE, CPT1A, DCUN1D1, EFNA3, FBLN2, FKBP4, GLUL, GNB2, GZMA, HNRNPU, IL18R1, IL33R, IRF7, MPZL2, OPN3, PXN, SDHC, SEC11A, SMC2, SSRP1, TMED2, TPSAB1, UPP1

Column: 12967_2024_5426_MOESM1_ESM.xlsx-Sheet4-Unnamed_139
Genes (30): AARS1, ABHD2, ALDH1L1, ARF4, ATL2, BCAR1, BCAT1, CD55, CD81, CLU, CP, CYP4A22, GFUS, HDDC2, IL10, IL5, MSX1, MYO1C, NAP1L1, NASP, PIK3CD, RBM14, SLC25A20, SPARCL1, STIP1, STX3, TOP2A, TOR1B, TRIP10, WNK4

Column: 12967_2024_5426_MOESM1_ESM.xlsx-Sheet4-Unnamed_140
Genes (30): ABCB1, ACSL1, ANP32E, AR, AURKA, CBR1, CD2AP, CD96, DCAF10, DLC1, EIF5, F2RL1, FGFR3, GABARAPL1, GPAT4, HSPA5, IFNGR1, ISG20, KCNA3, KLF7, LIF, MTRR, NFASC, NPHS1, PSMB5, PSMD3, PTX3, RAE1, RBCK1, RPA2

Column: 12967_2024_5426_MOESM1_ESM.xlsx-Sheet4-Unnamed_141
Genes (30): AKAP13, APOE, AQP7, B3GNT3, CCN2, COL1A1, COX17, CSK, ENO2, FZD8, GNB2, HAS2, HMGB3, KLF9, LPCAT3, MT1E, PDE4B, PIK3R3, PLIN2, PSMD13, RPL36, RRM1, SCGB1A1, SGK1, SLC20A1, SLC39A6, SQLE, UMPS, USH1C, YPEL5

Column: 12967_2024_5426_MOESM1_ESM.xlsx-Sheet4-Unnamed_142
Genes (30): CCDC106, CHST3, CSF2RA, CYB5R3, CYP1A1, DBP, DCBLD2, DYRK2, EIF1B, FAM162A, GPX3, HDAC6, HIF1A, ID2, IL18R1, IPO7, ISG20, JUN, LDLR, MADD, MRAS, MVP, ORC6, PGM1, SDC3, SEC14L1, SF3A1, SLC12A4, SYT12, TKT

Column: 12967_2024_5426_MOESM1_ESM.xlsx-Sheet4-Unnamed_143
Genes (30): AHNAK, AK3, BTBD3, CCL2, CD44, CDK4, CEP131, FERMT2, GALE, HAS2, IL7, LAMP3, LDHC, LSM7, PAX3, PDE4DIP, PLA2G7, PLK1, PPP2R5B, PRDX6, PRKACA, RAD21, RNF19B, SIRPA, TGIF1, TMEM97, TOMM22, TPD52, UQCRC1, USP15

Column: 12967_2024_5426_MOESM1_ESM.xlsx-Sheet4-Unnamed_144
Genes (30): ACAT1, AGL, ARPP19, BATF, BCAP31, BPGM, CAT, CDK4, CDK5R1, DKK1, ERH, ERP29, GLRX, GRB7, ICOSLG, IL2RG, LLGL1, LXN, MED24, NUDT21, POLE, PRKCD, PRKCH, RIOK3, RNF19B, S100A12, SLC46A3, SLC67A1, VIP, VPREB1

Column: 12967_2024_5426_MOESM1_ESM.xlsx-Sheet4-Unnamed_145
Genes (29): ATG4B, B4GALNT2, BCL11B, CD70, CDKN1A, CENPA, CMTR1, COPS5, DNMBP, DRAM1, ERBB3, FLNC, GRB2, H2AZ1, ICA1, MAPK13, MRPS11, NPM1, OMD, PTGDS, RASAL2, RBX1, RPL14, SIDT2, SNAI2, STARD3, STEAP3, TNFRSF8, TSHB

Column: 12967_2024_5426_MOESM1_ESM.xlsx-Sheet4-Unnamed_146
Genes (29): ATP6V0C, AUTS2, B4GALT1, BRMS1L, CACNA1F, CANT1, DLAT, DST, ETF1, FABP5, FOXJ2, GABARAPL2, GAPDHS, HOMER1, HOXC10, IL10RA, IL4R, MARK2, MPP2, NEDD9, PARD6G, PCNT, PHEX, PITPNC1, PPARGC1A, PSMB3, RGS1, SRSF6, SYNGR2

Column: 12967_2024_5426_MOESM1_ESM.xlsx-Sheet4-Unnamed_147
Genes (29): AKR1B10, ALMS1, B2M, BCL2, BIK, CAV3, CCL11, COL9A1, CTPS1, DHCR24, DNAJB4, EREG, GALM, GMPR2, GNGT2, GSK3B, IFRD1, KRT13, MEST, MRPL15, PDK4, PTGR1, RPS6KA5, SAT1, SLC31A1, SLC35D1, SLC6A12, TCEA1, TPM4

Column: 12967_2024_5426_MOESM1_ESM.xlsx-Sheet4-Unnamed_148
Genes (29): ADRM1, AQP9, BHLHE40, CSF2, CUL4A, CYB5A, DCN, DCTN4, DOCK4, GAD2, GCNT2, JAK1, KPTN, KRT15, NCBP2, NME1, NRXN2, NUP205, P2RX6, PDCD4, POU2F1, PRELID3B, RAD50, RIOK3, RIPK2, SQSTM1, TIMM10, TPRKB, VEZF1

Column: 12967_2024_5426_MOESM1_ESM.xlsx-Sheet4-Unnamed_149
Genes (29): BCL2L2, CD69, COX17, CYP4F11, DST, EOMES, EPHA2, EPHB2, FLNA, GJA1, GLO1, HAS1, HAX1, KCNMB2, KRT15, LDHA, LPIN2, MAP3K20, MMP12, PDE4B, PPP1R3C, PTPRD, PTPRG, RRP8, RTN3, SLC7A1, SORD, TOB1, TRA2B

Column: 12967_2024_5426_MOESM1_ESM.xlsx-Sheet4-Unnamed_150
Genes (29): CHUK, CMPK2, COG2, CSE1L, ECI1, FBXO4, FEZ1, FOXN3, GPR65, IL1A, IL4I1, KCNIP3, KCNK5, KIFAP3, KLHL24, LARGE1, MAPK8IP2, MYD88, NDUFAB1, NOP2, PAX4, PC, PHGDH, PMP22, PSMB10, SERPINE1, SLC30A3, SLC7A2, SNN

Column: 12967_2024_5426_MOESM1_ESM.xlsx-Sheet4-Unnamed_151
Genes (28): ACHE, BTG2, CCNO, CDK2, CPE, CROT, CUL1, ERBB2, FAS, FDX1, G3BP2, GMPS, HMGA1, IGFBP4, IL13RA1, LAD1, LPIN1, MRPL11, MXD1, PAICS, PLEK, PMM1, PPP4R2, PSMA2, PTRH2, RHOF, SCARB1, TP53INP2

Column: 12967_2024_5426_MOESM1_ESM.xlsx-Sheet4-Unnamed_152
Genes (28): ACOX1, ARHGAP29, AXL, BMP1, CDH13, CDR2, COPA, DNAJA1, EIF3D, FXN, GPR3, MPZL2, NHP2, NOL3, ONECUT1, PDHA1, PIM1, RHOH, RRP9, SDHC, SLC25A1, SS18, STAG1, STAT5A, TIMP2, TPD52L1, TUBB2B, XRCC3

Column: 12967_2024_5426_MOESM1_ESM.xlsx-Sheet4-Unnamed_153
Genes (28): ANKH, CCND3, CDC6, CLDN3, CLNS1A, CXCL14, DAP3, DENND5A, EEF1E1, GART, GRID2, IFI30, IGSF6, LRP1, LUC7L3, MEFV, MMP2, MMP8, MRPS12, NOD1, NQO1, RAP1GDS1, RASAL2, RFC4, SAMM50, SDC2, TBC1D30, TRAIP

Column: 12967_2024_5426_MOESM1_ESM.xlsx-Sheet4-Unnamed_154
Genes (28): AGRN, ARL4A, CA2, CASP6, CBR4, CCNB2, CCND1, CEL, CFH, COX10, DPYD, F2R, FCER1G, GM2A, HPRT1, ICAM5, ITGA2, LTA4H, MYO1E, PPM1D, PRMT5, PRNP, PVR, SCUBE2, SEC14L2, SLC25A38, TCL1A, TRIM28

Column: 12967_2024_5426_MOESM1_ESM.xlsx-Sheet4-Unnamed_155
Genes (28): BLVRA, CCL24, CDC20, CLN6, CUL5, CXCL10, DOCK2, ENDOD1, FLNA, IL13, NEFH, NME1, PGD, PIF1, PLAG1, PSEN2, RBSN, RHOT1, RIGI, RPS12, RSL1D1, SDF2L1, SNCG, TACR3, TAPBP, TENT5C, VHL, VWF

Column: 12967_2024_5426_MOESM1_ESM.xlsx-Sheet4-Unnamed_156
Genes (28): ABCC3, ACAA1, AMD1, ANXA5, DAPK2, DDX39A, EPS8L2, FBXO34, FKBP2, FOXO3, GPRC5B, HNRNPC, HR, IL6ST, MFAP5, MYH9, PAK1, PDCD4, PDE4B, PKP1, RASA2, SERINC1, SLC25A28, SNX14, SPHK1, SRSF2, TAP1, TXN

Column: 12967_2024_5426_MOESM1_ESM.xlsx-Sheet4-Unnamed_157
Genes (28): ACADSB, BACH1, BMPR1B, CD209, CD80, COPS5, COQ9, CTSV, DARS1, FDXR, GINS2, HNRNPU, IRF6, IRS4, LCP2, LSP1, MARCKS, NEDD9, PAM, PDGFB, PTHLH, PTPN1, RABGAP1L, RDH11, SCARB1, SMOX, TM4SF1, XPO1

Column: 12967_2024_5426_MOESM1_ESM.xlsx-Sheet4-Unnamed_158
Genes (28): APLP2, B3GALT6, BLCAP, CAPN5, CXCR4, GCA, GPX4, HNRNPD, IL10RA, IL12B, IRF7, LDHB, MALL, NCOR2, NR3C1, PBK, PDPN, RDH11, SLC6A8, SMC1A, TGFBR3, TNFAIP3, TNFAIP8, TRIM29, TTPA, VCAM1, WIZ, XRCC6

Column: 12967_2024_5426_MOESM1_ESM.xlsx-Sheet4-Unnamed_159
Genes (28): ACTN4, ACVR2A, AQP3, CCK, CCNL1, DHX16, EHD1, ENO2, EPHA5, ETF1, HES6, IRF7, MAP6, MKNK2, MLLT11, MRPS30, ORC5, PKP2, PMS2, REEP1, RHOD, SFRP4, SLC25A3, SLC2A5, SOD1, SSPN, STRN, UNC13B

Column: 12967_2024_5426_MOESM1_ESM.xlsx-Sheet4-Unnamed_160
Genes (26): ABCB6, ACTG2, ASF1A, ATP1B1, CCNA1, CD82, CXCR3, EIF4A2, FUT4, GCLC, GCNT2, INPP5F, LAMC2, LGALS1, MET, MRPL9, NUP93, PKD2, PRSS3, PTCD3, SAP30, SOX10, SRPX, ST6GAL1, TNFSF10, TRIM58

Column: 12967_2024_5426_MOESM1_ESM.xlsx-Sheet4-Unnamed_161
Genes (26): ATP2A2, BDH2, CCRL2, CLIP2, COL4A2, DCN, EFNA1, EXOSC8, GUCY2D, KATNA1, LARGE1, LMO2, MAN1A1, MTHFD2, NEGR1, PHLDB1, PIGR, POLE3, PPIF, PRKCB, RACK1, RGS4, SH2B1, SNN, SPRED2, TCEA1

Column: 12967_2024_5426_MOESM1_ESM.xlsx-Sheet4-Unnamed_162
Genes (26): AVPR1A, CACNG1, CDC42, CDH6, CDKN1A, CSRP1, CXCL9, DHRS3, ENPP2, GLRX, GMPPA, HNRNPD, IGFBP1, MAP2K3, MLH1, MYBPC3, NF1, PICALM, POLD2, SELL, SLC25A12, SLC2A8, SLC31A2, SPSB1, ST14, VWA5A

Column: 12967_2024_5426_MOESM1_ESM.xlsx-Sheet4-Unnamed_163
Genes (25): ACKR3, ADAM23, BPNT1, FDFT1, FZD5, H2AZ1, HSPB8, HSPD1, IRF4, ITGA7, ITIH4, NCOA4, NDC80, NUP107, PIK3R5, PLXNB1, POLA2, PSMB8, PTPN6, SAT1, SERPINC1, SPHK2, TCHH, TIMM50, TSC22D1

Column: 12967_2024_5426_MOESM1_ESM.xlsx-Sheet4-Unnamed_164
Genes (25): AIFM1, AIMP2, ANG, B4GALT5, CDCP1, F13A1, GAB2, GDE1, HDAC3, HIRA, IGFBP2, ITGA5, MRPL34, NCF4, NFKB1, NT5E, ORC2, PAM, PLCG1, PRKAR2B, PROS1, SERPINC1, SPTAN1, SYTL2, TLK1

Column: 12967_2024_5426_MOESM1_ESM.xlsx-Sheet4-Unnamed_165
Genes (25): ANG, BATF2, CAPN9, CCNG2, CCNK, DPYSL3, GPR87, HIF1A, ISCA1, KCNH2, MCM4, NOP56, NRP1, RORA, RPS6KA2, SGMS2, SIK1, SLC6A9, SORBS3, TAOK2, TGFBI, TP53, TPST1, UBE2D1, UNC119

Column: 12967_2024_5426_MOESM1_ESM.xlsx-Sheet4-Unnamed_166
Genes (25): APOBEC3F, CERCAM, CLCF1, COCH, DCN, GAL3ST1, HLA-B, HSPA4L, KLF10, LEAP2, LIF, MARCO, MRPL35, NNT, PC, PPIB, PPP1R15A, PPP1R15B, PRDX3, RHBDF2, SOX9, SYNCRIP, TBCD, TCF7L1, TFRC

Column: 12967_2024_5426_MOESM1_ESM.xlsx-Sheet4-Unnamed_167
Genes (25): ALDH7A1, ARHGEF12, CAPZB, CCR1, CD14, CSF1, GATA3, HES1, HMGA1, IDH1, JUP, LATS2, MDH2, MRPS18B, NFE2L2, NFS1, NRTN, NUDT15, SCD, SIAH2, TFPI2, TGFB2, TGM2, TLE3, USO1

Column: 12967_2024_5426_MOESM1_ESM.xlsx-Sheet4-Unnamed_168
Genes (25): ABCA1, ADGRL4, DOCK2, DUSP5, EIF2AK2, EPRS1, F2RL2, FKBP5, FOSB, GNAO1, HSPA9, IKBKG, IRF5, MBL2, NFKBIB, NT5E, NUCLEOLIN, PGRMC1, PLAC8, PPP2R5B, PSIP1, SERPINA1, SGCG, SMPX, TGFA

Column: 12967_2024_5426_MOESM1_ESM.xlsx-Sheet4-Unnamed_169
Genes (25): C3, CASP3, COX7B, CTTN, CYP17A1, DDX39A, DEGS1, DSC3, FBP1, IDH1, ISCU, ITGB3, KPNA2, LYPD3, MRPL15, PER1, RAD23B, ROS1, SLAMF7, SLC2A1, STC2, TNNC1, UCK2, UNG, ZNF277

Column: 12967_2024_5426_MOESM1_ESM.xlsx-Sheet4-Unnamed_170
Genes (25): ACTB, AMFR, ARPP19, ATP2C1, CA2, CFD, E2F2, EPB41L3, GTF2H1, HMGCS2, HSP90AB1, ISOC1, LDHB, MARCHF2, MRPS15, MYLK, NFAT5, PDLIM4, PNMT, PYGL, SMC4, SNRPB, TPD52, TPST2, USP16

Column: 12967_2024_5426_MOESM1_ESM.xlsx-Sheet4-Unnamed_171
Genes (25): AKT1, ALDH3A2, ARFGEF1, ATP2B1, CDKN1B, COX8A, CP, CTHRC1, EGF, IFITM3, NADSYN1, NDP, NDUFV3, P2RY14, PCSK1N, PHKG1, RB1, RPA1, RPL34, SERTAD1, SYNPO, TNNI1, TOMM70, TUBG1, UCP2

Column: 12967_2024_5426_MOESM1_ESM.xlsx-Sheet4-Unnamed_172
Genes (25): ARG2, BAG1, BTG2, CD9, DHRS7B, ECM2, FGF13, FUCA1, HMGN2, HSP90B1, IL12B, INHBB, MTHFD2, MX1, MYH9, NDST3, PPP2R2C, PSEN1, RIPK2, SRPK1, STAT3, SYNJ1, TCIRG1, TUBA4A, UMPS

Column: 12967_2024_5426_MOESM1_ESM.xlsx-Sheet4-Unnamed_173
Genes (25): ABLIM1, BHLHE40, CDKN1C, CRLF1, ERO1A, FN3K, HNF4A, HRAS, HUWE1, IDH2, IFNG, IKBKB, IL6ST, ISCU, LIPA, LMNB1, MAD2L1, MIGA2, MSR1, NCOA3, PLVAP, PPP2CB, RXRA, SRSF10, WEE1

Column: 12967_2024_5426_MOESM1_ESM.xlsx-Sheet4-Unnamed_174
Genes (25): ABCG2, ABI1, ADAM17, APP, AREG, CALB2, COL6A1, DHX15, GCNT1, GRHPR, GSR, HLA-A, MGLL, MMP9, NR6A1, PCSK9, POLR2F, PRDX4, PSMC4, PTGIS, PTPRE, REG1A, SLC16A6, SNRPD1, SORD

Column: 12967_2024_5426_MOESM1_ESM.xlsx-Sheet4-Unnamed_175
Genes (25): ABCA1, ABCB1, ACTC1, AVL9, CASP8AP2, CCL25, DAAM1, DGKG, F2R, FASN, IL15, IL6, ITSN1, MAPRE3, MCM4, MDK, NQO2, PCK1, PHF5A, PITPNB, RNF144B, ROCK1, SOCS5, TNFRSF11B, TPBG

Column: 12967_2024_5426_MOESM1_ESM.xlsx-Sheet4-Unnamed_176
Genes (25): ADAMDEC1, AGPAT4, ALDH3B1, CEP192, CHPT1, CLCA2, DHCR7, EPRS1, FASTKD4, GNG2, GZMA, HES1, INHA, IRF8, MCM7, NDUFC2, OCEL1, PCDH7, PEMT, PKD1, RNH1, RPS5, RSAD2, SMARCC1, TGFBI

Column: 12967_2024_5426_MOESM1_ESM.xlsx-Sheet4-Unnamed_177
Genes (25): ACO2, ADRA2C, BCL6, BUB1, CCDC28A, CCT7, CDK8, CGRRF1, GALK2, GAS1, HKDC1, HSPA5, IFNAR2, IRF8, ME1, MRPS22, MYBBP1A, PTGER3, RREB1, SH3BGR, SHMT1, SLC12A2, SPHK1, SRD5A1, TAP2

Column: 12967_2024_5426_MOESM1_ESM.xlsx-Sheet4-Unnamed_178
Genes (25): BARD1, CD74, CMBL, CSRNP2, CTH, EIF4G3, ELOVL5, FYB1, GEMIN4, GMFB, GMPS, GUCY1B1, HDGF, IL18RAP, IRS2, LONP1, MAP7, NDST2, NOTCH1, NOTCH2, POR, PRPS1, PRSS2, RABEP1, TUBG1

Column: 12967_2024_5426_MOESM1_ESM.xlsx-Sheet4-Unnamed_179
Genes (25): ABI1, ACP5, ACVR1B, AHCY, AMIGO1, ATP6V0E1, CADM1, DIAPH3, DYNLT3, HTR1B, IL7R, KIF2A, KLF4, MTHFD2L, NEDD4L, NMT1, PLEKHG2, RAPGEF6, RPS6, RTP4, SCG3, SLC2A3, TNPO2, TSC2, UBC

Column: 12967_2024_5426_MOESM1_ESM.xlsx-Sheet4-Unnamed_180
Genes (25): ABLIM1, ADIPOR2, ATP5PO, BMP2, CACNA1H, CASP4, CCL7, CD276, CEBPD, FGF16, NUP153, OXTR, PHYH, PPIF, PPP4C, PRAF2, PTGES3, RAF1, RBM4, RICTOR, SLC10A3, SMAD3, SNRPB2, TGFB1, TPBG

Column: 12967_2024_5426_MOESM1_ESM.xlsx-Sheet4-Unnamed_181
Genes (25): ALDH6A1, ANKZF1, BCL2L11, BPGM, CCL5, CHST2, F10, FAS, FDPS, GAMT, GPX2, GSTO1, IL23A, IL2RB, MAP3K20, MPC1, NUFIP1, PRDX3, PSMC3IP, PSMC4, SCG2, SNX10, SOX3, TENM2, XPNPEP1

Column: 12967_2024_5426_MOESM1_ESM.xlsx-Sheet4-Unnamed_182
Genes (25): BRCA1, CAMK2B, CDC20, CDC25A, CDKAL1, CIRSR, CTSH, CXCL6, DBT, DYNC1H1, ENG, GPI, HSPA8, IL6, ITGB3, KRT17, METTL3, NLGN3, OGFR, SAP30, SLC24A3, SMAD3, TAT, TWSG1, XRCC6

Column: 12967_2024_5426_MOESM1_ESM.xlsx-Sheet4-Unnamed_183
Genes (25): AFG3L2, ARL4A, CDC42SE2, EPHB3, F8, FGR, FSCN1, G3BP1, GFPT2, KIF1B, MARCHF6, MMP1, NDUFS3, PDAP1, PLK4, PNN, RAB17, RBCK1, RBM5, SHOX2, SKAP2, SLC6A6, TAP1, TM7SF3, TUFM

Column: 12967_2024_5426_MOESM1_ESM.xlsx-Sheet4-Unnamed_184
Genes (24): APOA4, ARHGEF7, COX6C, ELF3, GADD45B, HSD17B10, HTRA2, HUS1, IL18RAP, JUP, MAP3K1, MAST4, MSC, NKIRAS1, PLAGL1, PLAU, RRAS, RRP9, SELE, SGK1, SRI, STARD4, TNFAIP3, ZBTB16

Column: 12967_2024_5426_MOESM1_ESM.xlsx-Sheet4-Unnamed_185
Genes (25): ACP1, APLP1, APP, BUB1, CAP1, CAPG, CASP7, CDC45, DMD, DYNLL2, GNG11, IFIH1, IGSF3, IL6, KCNK5, LDHC, LYSMD2, MRPL3, NOD2, PTPN14, RAB34, RBBP7, RIBC2, RPE, ST14

Column: 12967_2024_5426_MOESM1_ESM.xlsx-Sheet4-Unnamed_186
Genes (25): AKAP10, AKAP12, APLNR, ARPC5L, B4GALT4, BTRC, C5AR1, CAP2, CIDEA, CSF2RB, CXCL13, ELF1, EXOC4, IL15RA, MBL2, MEIS1, MYO1E, NCOR2, PDS5B, PLPP1, PRDX3, PTCD2, SKIL, TSPYL2, TYMS

Column: 12967_2024_5426_MOESM1_ESM.xlsx-Sheet4-Unnamed_187
Genes (25): ACTA1, BIN1, CAPG, DEPDC1, EMP3, ERAP2, GPI, HNRNPU, ILF2, ITGB4, MAP3K1, MGST3, MOCS2, MXRA5, NGB, NOP56, PGLS, RPS6KA2, SLC3A2, SPRY4, ST3GAL5, TES, TGFB2, TNIP2, UQCRQ

Column: 12967_2024_5426_MOESM1_ESM.xlsx-Sheet4-Unnamed_188
Genes (25): ASB7, BCL3, C1R, CBL, CLEC5A, EIF2S2, EIF5A, ENPEP, FOXC2, HTRA2, ISG20L2, KIF5A, MXD3, NMU, NOTCH2, PEX14, RRAGD, S100A4, SCN9A, SLC66A2, SOD3, SRSF2, TIAL1, VCPIP1, VDAC3

Column: 12967_2024_5426_MOESM1_ESM.xlsx-Sheet4-Unnamed_189
Genes (25): BCKDHA, BCL6, CASP3, CD9, CXCR4, FOXO4, GLS2, HSD17B2, HSPA1A, IER3, IL6ST, IMPDH2, LALBA, LDLRAP1, MT2A, MYO15A, NTM, PANX1, PPP1R8, RFC1, RPS3A, SDCBP, SHE, TACR3, TH

Column: 12967_2024_5426_MOESM1_ESM.xlsx-Sheet4-Unnamed_190
Genes (25): ALDH9A1, ANGPTL3, ATP2A2, CCND3, CMKLR1, COL5A1, COX6A1, EFS, ENO2, FJX1, GALNT1, GSPT1, LRP10, LRPPRC, NIN, NUP98, PDCD2L, PDLIM5, RAF1, RNASEH2A, SF3B3, SLC4A4, SLC5A5, SYNGR1, VAV2

Column: 12967_2024_5426_MOESM1_ESM.xlsx-Sheet4-Unnamed_191
Genes (25): AKT3, CCND3, CDKN2A, CHST8, DLD, DNAJB9, EDN1, EWSR1, FAS, GGA2, GPC1, IKZF1, KRT5, MEP1A, NEK7, NFKBIA, NOP16, NOTCH4, PC, PFKM, PRMT2, RETSAT, RHOT2, SH3BP5, ST8SIA4

Column: 12967_2024_5426_MOESM1_ESM.xlsx-Sheet4-Unnamed_192
Genes (25): ADRA2B, AK2, ALDH3B1, ARL2BP, BDNF, CCL13, COL6A2, ECH1, EIF1, HDLBP, HMBS, KIF5B, LRIG1, MAP4K3, MERTK, NHLH2, PDLIM5, SELENOS, SORBS2, SRSF7, SYMPK, TMT1B, TST, WDR33, ZNF112

Column: 12967_2024_5426_MOESM1_ESM.xlsx-Sheet4-Unnamed_193
Genes (25): ADAM12, ANGPT1, BAIAP2, BMP2, CDC42EP1, CEBPB, CIT, CYP2E1, DTNA, ENDOD1, GCLC, GNL3, HACL2, LTA, MTF2, MYCN, RHOT2, RIT1, RPL3L, ST8SIA4, STX4, SWAP70, TFAP2B, THSD4, TOP2A

Column: 12967_2024_5426_MOESM1_ESM.xlsx-Sheet4-Unnamed_194
Genes (25): BAX, BCAT1, CKB, CLIC3, DUSP4, E2F4, EXOSC7, FCER1G, FKBP4, HNF4A, ING3, KIFC3, LY75, NCAN, P4HA2, PECAM1, PIK3R5, PVR, RETSAT, SKAP2, SLC39A8, UBQLN1, VCL, VPS50, XCL1

Column: 12967_2024_5426_MOESM1_ESM.xlsx-Sheet4-Unnamed_195
Genes (25): ATOH8, BCL3, CD80, CLIP1, CXCL12, HTATIP2, IL2RB, IRAG2, JPT1, LGALS3, LTF, MADCAM1, MRPL23, MTRF1, NDUFB7, NXT1, PDLIM5, PECAM1, RABGAP1L, SOD1, SPARC, STAB1, STIP1, TAPBP, TGM2

Column: 12967_2024_5426_MOESM1_ESM.xlsx-Sheet4-Unnamed_196
Genes (25): ATP4A, CCSER2, DAPP1, DUSP2, ETS1, GLUD1, H1-2, ICOSLG, IRF1, ITGA9, MED24, NAV2, NOS2, PDGFRB, POP7, PURA, RAD23B, SLC19A1, SLC1A5, SLC7A11, SPDEF, STK38L, TGM2, TNFAIP3, VAMP5

Column: 12967_2024_5426_MOESM1_ESM.xlsx-Sheet4-Unnamed_197
Genes (25): ABCB8, ABCF2, AK3, ARPP21, CD86, CDH13, DNTTIP2, GFPT2, HOXB9, ICAM4, IL18BP, IRF8, KHNYN, MEIS2, PNP, PTPN6, RPL9, RPS10, RRP12, SLIT2, SLN, SNAP91, SUPV3L1, SYNCRIP, YWHAE

Column: 12967_2024_5426_MOESM1_ESM.xlsx-Sheet4-Unnamed_198
Genes (25): ADCY1, AGER, ATP2B4, BCAT1, EIF2S1, EVI5, GRPEL1, ITIH1, KLF2, MBOAT2, MXD4, NFYC, NINJ1, NOTCH2, P2RX4, PAFAH1B1, PHB1, RAPGEF5, SELENBP1, SERPINB2, SLC66A3, TRO, WWTR1, XYLT2, ZNFX1

Column: 12967_2024_5426_MOESM1_ESM.xlsx-Sheet4-Unnamed_199
Genes (25): ABI1, AP4B1, ARID5B, ARTN, ATP5MC1, ATP6V0A1, CD36, CEP72, CLDN5, COLGALT1, DDX21, DHCR7, ETV4, FOSL2, IL9, LYAR, PDP1, POR, SEC61A1, ST6GALNAC2, TFPI2, TLX1, TNC, TNFRSF1B, WRN

Column: 12967_2024_5426_MOESM1_ESM.xlsx-Sheet4-Unnamed_200
Genes (25): ACSM1, ADCY9, ADD3, ALDH6A1, APOL6, CAST, CD86, CSNK1D, CX3CL1, CYC1, EFHD1, GPNMB, GPX7, H2AZ2, HMOX1, IL27RA, MICB, MPZL1, PAN2, PFKL, PIK3CG, PPIA, SERPINB8, SULT2B1, UCP2

Column: 12967_2024_5426_MOESM1_ESM.xlsx-Sheet4-Unnamed_201
Genes (23): AKAP1, APOD, CCT6A, CHST4, DYNLT3, DYRK3, ITIH1, MXD1, OAT, ODF2, P2RY4, PABPC1, RAD9A, S100A13, SLC28A2, SPC24, STAT4, TGFB3, TPH1, TYR, UQCR11, WASL, WIPF1

Column: 12967_2024_5426_MOESM1_ESM.xlsx-Sheet7-Supplementary_table_7_The_results_of_univariate_Cox_regression_analysis_for_71_prognostic_MECRGs
Genes (71): ANXA2, ANXA4, B2M, BNIP3, BNIP3L, C1R, C1S, CALD1, CCDC146, CCND1, CDKN1A, CEBPB, CNDP2, CYBA, DUSP1, EGLN3, EMP3, ENO1, ERGIC1, ERRFI1, GAPDH, GNG11, HMGN3, HSPB1, KLF6, LDHA, LEPROTL1, LGALS1, NDRG1, NNMT, NPM1, NUPR1, P4HB, PDCD5, PFKP, PGAM1, PGK1, PLIN2, PLOD2, PNRC1, PPIB, RARRES2, RBM3, RHOB, RNASET2, RPL27A, RPL41, RPLP2, RPS19, RPS2, RPS23, RSL1D1, SLC17A3, SLC38A1, SPARC, SSR4, TAGLN2, TCEA3, TGFBI, TIMP1, TMEM176A, TMEM176B, TMSB10, TNFAIP6, TNIP1, TPM1, TSC22D3, TYMP, UBE2D2, VKORC1, YBX3
